Paper: PMC4439546
Source: Rummagene, which extracts columns of genes from supplementary tables. Genes are given as human symbols even where the study used another organism, and not in the table's order.

Column: fnins-09-00181.nxml--Gene
Caption: lissencephaly (agyria or pachygyria) to subcortical band heterotopia or double-cortex syndrome (Barkovich et al., 20**1**)  Clinical features of gene mutations causing cortical disruptionsLIS1~YWHAELIS1DCX (male)DCX (female)TUBA1ATUBA8TUBB2ATUBB2BTUBB3TUBBTUBG1ARX (male)ARX (female)RELNVLDLRMCPH1WDR62NDE1COL4A1
Genes (16): ARX COL4A1 DCX MCPH1 NDE1 PAFAH1B1 RELN TUBA1A TUBA8 TUBB TUBB2A TUBB2B TUBB3 TUBG1 VLDLR WDR62
